Source: Rummagene, which extracts columns of genes from supplementary tables. Genes are given as human symbols even where the study used another organism, and not in the table's order.

Genes (19): LIPT1 NFE2L2 LIAS PDHB ATP7A ATP7B MTF1 DBT DLST DLAT NLRP3 DLD CDKN2A SLC31A1 GLS PDHA1 LIPT2 FDX1 GCSH
Column: Table1.XLSX-Sheet1-cuproptosis_related_genes; Table3.XLSX-Sheet1-ID
Caption: Click here for additional data file

Paper: PMC9845412
